Paper: PMC10612362
Source: Rummagene, which extracts columns of genes from supplementary tables. Genes are given as human symbols even where the study used another organism, and not in the table's order.

Column: 13148_2023_1589_MOESM1_ESM.docx-3-Unnamed_1; 13148_2023_1589_MOESM1_ESM.docx-4-Unnamed_1; 13148_2023_1589_MOESM1_ESM.docx-5-Unnamed_1; 13148_2023_1589_MOESM1_ESM.docx-18-Closest_Gene; 13148_2023_1589_MOESM1_ESM.docx-19-Closest_Gene
Caption: We conduct an EWAS of blood DNA methylation and HOMA-IR in 3,**1**  Additional file 1. Supplementary Materials including additional Text, Figures and Tables
Genes (8): DHCR24, DNMT3A, MYO5C, CTNNB1, ABCG1, TIMM10, CPT1A, SREBF1

Column: 13148_2023_1589_MOESM1_ESM.docx-7-Blood_DNA_methylation_N_2_782_1; 13148_2023_1589_MOESM1_ESM.docx-8-Gene_Symbol
Caption: We conduct an EWAS of blood DNA methylation and HOMA-IR in 3,**1**  Additional file 1. Supplementary Materials including additional Text, Figures and Tables
Genes (9): TIMM10, CTNNB1, MYO5C, ABCG1, CPT1A, DNMT3A, CTSD, DHCR24, SREBF1

Column: 13148_2023_1589_MOESM1_ESM.docx-11-Gene
Caption: We conduct an EWAS of blood DNA methylation and HOMA-IR in 3,**1**  Additional file 1. Supplementary Materials including additional Text, Figures and Tables
Genes (5): DNMT3A, CTSD, DHCR24, SREBF1, TIMM10

Column: 13148_2023_1589_MOESM1_ESM.docx-14-Gene
Caption: We conduct an EWAS of blood DNA methylation and HOMA-IR in 3,**1**  Additional file 1. Supplementary Materials including additional Text, Figures and Tables
Genes (7): DHCR24, CTSD, CPT1A, SREBF1, TIMM10, ABCG1, DNMT3A

Column: 13148_2023_1589_MOESM1_ESM.docx-15-Tx_Gene
Caption: We conduct an EWAS of blood DNA methylation and HOMA-IR in 3,**1**  Additional file 1. Supplementary Materials including additional Text, Figures and Tables
Genes (5): CPT1A, ABCG1, SREBF1, ATPAF2, TIMM10

Column: 13148_2023_1589_MOESM1_ESM.docx-16-Unnamed_3; 13148_2023_1589_MOESM1_ESM.docx-17-Unnamed_3
Caption: We conduct an EWAS of blood DNA methylation and HOMA-IR in 3,**1**  Additional file 1. Supplementary Materials including additional Text, Figures and Tables
Genes (7): DHCR24, DNMT3A, TIMM10, SREBF1, ABCG1, CPT1A, MYO5C
